Paper: PMC7646741 (part 5 of 5)
Source: Rummagene, which extracts columns of genes from supplementary tables. Genes are given as human symbols even where the study used another organism, and not in the table's order.

Column: NIHMS1639299-supplement-2.xlsx-3-SignificantBioPathways-Unnamed_319
Caption: groups based on 5-year overall survival (the full list of DEGs is presented in **appendix 2**)
Genes (7): MAEL, RC3H1, SNUPN, JAM3, TECPR2, DOCK8, MEIS2

Column: NIHMS1639299-supplement-2.xlsx-3-SignificantBioPathways-Unnamed_320
Caption: groups based on 5-year overall survival (the full list of DEGs is presented in **appendix 2**)
Genes (7): MAF, JMJD6, RC3H2, TFEB, DPP4, MEN1, SNX16

Column: NIHMS1639299-supplement-2.xlsx-3-SignificantBioPathways-Unnamed_321
Caption: groups based on 5-year overall survival (the full list of DEGs is presented in **appendix 2**)
Genes (7): DPT, MAGEA1, MESP1, AJUBA, TM9SF1, RELB, SORL1

Column: NIHMS1639299-supplement-2.xlsx-3-SignificantBioPathways-Unnamed_322
Caption: groups based on 5-year overall survival (the full list of DEGs is presented in **appendix 2**)
Genes (7): DSC1, MELTF, JUP, RHOH, MAGEA2, TMBIM6, SPCS1

Column: NIHMS1639299-supplement-2.xlsx-3-SignificantBioPathways-Unnamed_323
Caption: groups based on 5-year overall survival (the full list of DEGs is presented in **appendix 2**)
Genes (7): MIB1, SPCS2, RIPK2, TMEM203, KIF13B, DSC2, MAGEA2B

Column: NIHMS1639299-supplement-2.xlsx-3-SignificantBioPathways-Unnamed_324
Caption: groups based on 5-year overall survival (the full list of DEGs is presented in **appendix 2**)
Genes (7): MAP2K5, RIPK3, TMEM208, KIFC3, SPRN, MIXL1, DSC3

Column: NIHMS1639299-supplement-2.xlsx-3-SignificantBioPathways-Unnamed_325
Caption: groups based on 5-year overall survival (the full list of DEGs is presented in **appendix 2**)
Genes (7): MAPK15, DSCAM, RNF168, KIRREL1, TMEM39A, SPTBN1, MMP11

Column: NIHMS1639299-supplement-2.xlsx-3-SignificantBioPathways-Unnamed_326
Caption: groups based on 5-year overall survival (the full list of DEGs is presented in **appendix 2**)
Genes (7): MBD1, TMEM39B, SRP14, KIRREL2, DSCAML1, RNF8, MSTN

Column: NIHMS1639299-supplement-2.xlsx-3-SignificantBioPathways-Unnamed_327
Caption: groups based on 5-year overall survival (the full list of DEGs is presented in **appendix 2**)
Genes (7): KIRREL3, MSX1, RORA, TMEM59, SRP19, MBD2, DSG1

Column: NIHMS1639299-supplement-2.xlsx-3-SignificantBioPathways-Unnamed_328
Caption: groups based on 5-year overall survival (the full list of DEGs is presented in **appendix 2**)
Genes (7): KIT, DSG2, MSX2, RORC, SRP54, MBD3, TMEM74

Column: NIHMS1639299-supplement-2.xlsx-3-SignificantBioPathways-Unnamed_329
Caption: groups based on 5-year overall survival (the full list of DEGs is presented in **appendix 2**)
Genes (7): RPL22, MT3, EMC6, SRP68, DSG3, LAMB1, MBD3L1

Column: NIHMS1639299-supplement-2.xlsx-3-SignificantBioPathways-Unnamed_330
Caption: groups based on 5-year overall survival (the full list of DEGs is presented in **appendix 2**)
Genes (7): LAT, SRP72, DSG4, MYC, RPS6, TNIK, MBD3L2

Column: NIHMS1639299-supplement-2.xlsx-3-SignificantBioPathways-Unnamed_331
Caption: groups based on 5-year overall survival (the full list of DEGs is presented in **appendix 2**)
Genes (7): MYCN, SRP9, LCK, DSP, MBD3L3, RSAD2, TOLLIP

Column: NIHMS1639299-supplement-2.xlsx-3-SignificantBioPathways-Unnamed_332
Caption: groups based on 5-year overall survival (the full list of DEGs is presented in **appendix 2**)
Genes (7): DST, MYOCD, MBD3L4, SRPRA, LCP1, RUNX2, TOMM20

Column: NIHMS1639299-supplement-2.xlsx-3-SignificantBioPathways-Unnamed_333
Caption: groups based on 5-year overall survival (the full list of DEGs is presented in **appendix 2**)
Genes (7): LEF1, S100A12, SRPRB, MBD3L5, EBI3, TOMM22, N4BP2L2

Column: NIHMS1639299-supplement-2.xlsx-3-SignificantBioPathways-Unnamed_334
Caption: groups based on 5-year overall survival (the full list of DEGs is presented in **appendix 2**)
Genes (7): S100A13, SSR1, TOMM40, LEP, ECM2, MDFI, NBR1

Column: NIHMS1639299-supplement-2.xlsx-3-SignificantBioPathways-Unnamed_335
Caption: groups based on 5-year overall survival (the full list of DEGs is presented in **appendix 2**)
Genes (7): NF1, LEPR, EDA, MDM2, SSR2, SATB1, TOMM5

Column: NIHMS1639299-supplement-2.xlsx-3-SignificantBioPathways-Unnamed_336
Caption: groups based on 5-year overall survival (the full list of DEGs is presented in **appendix 2**)
Genes (7): SSR3, LFNG, SBNO2, EDIL3, MDM4, TOMM6, NFATC4

Column: NIHMS1639299-supplement-2.xlsx-3-SignificantBioPathways-Unnamed_337
Caption: groups based on 5-year overall survival (the full list of DEGs is presented in **appendix 2**)
Genes (7): EFNA1, MECP2, LGALS7B, SELPLG, NFE2L2, STAT3, TOMM7

Column: NIHMS1639299-supplement-2.xlsx-3-SignificantBioPathways-Unnamed_338
Caption: groups based on 5-year overall survival (the full list of DEGs is presented in **appendix 2**)
Genes (7): STXBP4, SEMA4A, MED1, EFNB1, LIG4, NFKBIA, TOMM70

Column: NIHMS1639299-supplement-2.xlsx-3-SignificantBioPathways-Unnamed_339
Caption: groups based on 5-year overall survival (the full list of DEGs is presented in **appendix 2**)
Genes (7): SH2D1B, NFKBID, MED13, EFNB2, SYK, TP53INP1, LILRB1

Column: NIHMS1639299-supplement-2.xlsx-3-SignificantBioPathways-Unnamed_340
Caption: groups based on 5-year overall survival (the full list of DEGs is presented in **appendix 2**)
Genes (7): NGEF, EFS, MED25, LILRB2, SYNGR1, TP53INP2, SHH

Column: NIHMS1639299-supplement-2.xlsx-3-SignificantBioPathways-Unnamed_341
Caption: groups based on 5-year overall survival (the full list of DEGs is presented in **appendix 2**)
Genes (7): LIMS2, EGFL6, TRAPPC8, SKAP2, NGFR, MEF2A, SYNJ2BP

Column: NIHMS1639299-supplement-2.xlsx-3-SignificantBioPathways-Unnamed_342
Caption: groups based on 5-year overall survival (the full list of DEGs is presented in **appendix 2**)
Genes (7): MEF2C, EGFL7, NKX2-1, SYS1, TREM1, SLA2, ADGRL1

Column: NIHMS1639299-supplement-2.xlsx-3-SignificantBioPathways-Unnamed_343
Caption: groups based on 5-year overall survival (the full list of DEGs is presented in **appendix 2**)
Genes (7): ADGRL3, TAOK2, NKX2-2, SLAMF1, TRIM17, MEIS2, EGFR

Column: NIHMS1639299-supplement-2.xlsx-3-SignificantBioPathways-Unnamed_344
Caption: groups based on 5-year overall survival (the full list of DEGs is presented in **appendix 2**)
Genes (7): TESC, NKX2-5, LRP6, MEN1, TRIM5, SLAMF6, EGR1

Column: NIHMS1639299-supplement-2.xlsx-3-SignificantBioPathways-Unnamed_345
Caption: groups based on 5-year overall survival (the full list of DEGs is presented in **appendix 2**)
Genes (7): TGFB1, TSG101, SLAMF7, MEPCE, LY9, NKX3-2, EIF2AK4

Column: NIHMS1639299-supplement-2.xlsx-3-SignificantBioPathways-Unnamed_346
Caption: groups based on 5-year overall survival (the full list of DEGs is presented in **appendix 2**)
Genes (7): MADCAM1, TXLNA, NKX6-1, ELF4, SLC11A1, TGFB2, RIOX2

Column: NIHMS1639299-supplement-2.xlsx-3-SignificantBioPathways-Unnamed_347
Caption: groups based on 5-year overall survival (the full list of DEGs is presented in **appendix 2**)
Genes (7): TGFB3, UBA52, NKX6-2, MITF, ELMO2, SLC7A2, MAFB

Column: NIHMS1639299-supplement-2.xlsx-3-SignificantBioPathways-Unnamed_348
Caption: groups based on 5-year overall survival (the full list of DEGs is presented in **appendix 2**)
Genes (7): NKX6-3, TIMM10, SMAD3, UBB, MALT1, MLIP, EMILIN1

Column: NIHMS1639299-supplement-2.xlsx-3-SignificantBioPathways-Unnamed_349
Caption: groups based on 5-year overall survival (the full list of DEGs is presented in **appendix 2**)
Genes (7): MEGF10, MLX, SNAP23, TIMM13, NLGN1, EMILIN2, UBC

Column: NIHMS1639299-supplement-2.xlsx-3-SignificantBioPathways-Unnamed_350
Caption: groups based on 5-year overall survival (the full list of DEGs is presented in **appendix 2**)
Genes (7): MLXIPL, NLGN3, SNCA, UBQLN1, TIMM17A, EMP2, MEGF11

Column: NIHMS1639299-supplement-2.xlsx-3-SignificantBioPathways-Unnamed_351
Caption: groups based on 5-year overall survival (the full list of DEGs is presented in **appendix 2**)
Genes (7): ADGRE1, METAP1, UBQLN2, MNT, TIMM17B, NME1, SNX27

Column: NIHMS1639299-supplement-2.xlsx-3-SignificantBioPathways-Unnamed_352
Caption: groups based on 5-year overall survival (the full list of DEGs is presented in **appendix 2**)
Genes (7): MOSPD1, SOX4, TIMM22, ADGRE2, UBQLN4, MICA, NODAL

Column: NIHMS1639299-supplement-2.xlsx-3-SignificantBioPathways-Unnamed_353
Caption: groups based on 5-year overall survival (the full list of DEGs is presented in **appendix 2**)
Genes (7): MSC, SP3, ULK1, TIMM23, MICB, NOG, ENG

Column: NIHMS1639299-supplement-2.xlsx-3-SignificantBioPathways-Unnamed_354
Caption: groups based on 5-year overall survival (the full list of DEGs is presented in **appendix 2**)
Genes (7): ULK2, MSX1, NOTCH1, MMP24, ENTPD1, SPACA3, TIMM44

Column: NIHMS1639299-supplement-2.xlsx-3-SignificantBioPathways-Unnamed_355
Caption: groups based on 5-year overall survival (the full list of DEGs is presented in **appendix 2**)
Genes (7): MSX2, MPZL2, TIMM50, SPI1, EOMES, ULK3, NOTCH3

Column: NIHMS1639299-supplement-2.xlsx-3-SignificantBioPathways-Unnamed_356
Caption: groups based on 5-year overall survival (the full list of DEGs is presented in **appendix 2**)
Genes (7): NOTCH4, SPN, TIMM8B, MTA2, EPB41L5, USP10, MSN

Column: NIHMS1639299-supplement-2.xlsx-3-SignificantBioPathways-Unnamed_357
Caption: groups based on 5-year overall survival (the full list of DEGs is presented in **appendix 2**)
Genes (6): USP13, EPCAM, SRF, TIMM9, MYH9, MTDH

Column: NIHMS1639299-supplement-2.xlsx-3-SignificantBioPathways-Unnamed_358
Caption: groups based on 5-year overall survival (the full list of DEGs is presented in **appendix 2**)
Genes (7): NPHP3, MTF2, STAT5B, USP30, EPDR1, MYL12A, TMCO6

Column: NIHMS1639299-supplement-2.xlsx-3-SignificantBioPathways-Unnamed_359
Caption: groups based on 5-year overall survival (the full list of DEGs is presented in **appendix 2**)
Genes (7): EPHA1, STAT6, MXD1, TMED2, MYL9, NPPC, UVRAG

Column: NIHMS1639299-supplement-2.xlsx-3-SignificantBioPathways-Unnamed_360
Caption: groups based on 5-year overall survival (the full list of DEGs is presented in **appendix 2**)
Genes (7): EPHA2, VAMP7, TNF, NCAM2, MXD4, STK11, NPR2

Column: NIHMS1639299-supplement-2.xlsx-3-SignificantBioPathways-Unnamed_361
Caption: groups based on 5-year overall survival (the full list of DEGs is presented in **appendix 2**)
Genes (7): TNPO1, EPHA3, NR0B1, MYB, NCK1, VAMP8, STOML2

Column: NIHMS1639299-supplement-2.xlsx-3-SignificantBioPathways-Unnamed_362
Caption: groups based on 5-year overall survival (the full list of DEGs is presented in **appendix 2**)
Genes (7): EPHA4, MYC, NCK2, TNPO2, VDAC1, STXBP2, NR1H2

Column: NIHMS1639299-supplement-2.xlsx-3-SignificantBioPathways-Unnamed_363
Caption: groups based on 5-year overall survival (the full list of DEGs is presented in **appendix 2**)
Genes (7): MYOCD, STXBP3, NR1H3, VMP1, NCR3, EPHA8, TNPO3

Column: NIHMS1639299-supplement-2.xlsx-3-SignificantBioPathways-Unnamed_364
Caption: groups based on 5-year overall survival (the full list of DEGs is presented in **appendix 2**)
Genes (7): SWAP70, TOB1, MYPOP, NR2E1, EPHB1, NCSTN, VPS11

Column: NIHMS1639299-supplement-2.xlsx-3-SignificantBioPathways-Unnamed_365
Caption: groups based on 5-year overall survival (the full list of DEGs is presented in **appendix 2**)
Genes (7): TOMM20, MZF1, VPS16, SYK, EPHB3, NEDD4, NRARP

Column: NIHMS1639299-supplement-2.xlsx-3-SignificantBioPathways-Unnamed_366
Caption: groups based on 5-year overall survival (the full list of DEGs is presented in **appendix 2**)
Genes (7): TOMM20L, EPHB4, N4BP2L2, TBK1, NRG1, NEGR1, VPS18

Column: NIHMS1639299-supplement-2.xlsx-3-SignificantBioPathways-Unnamed_367
Caption: groups based on 5-year overall survival (the full list of DEGs is presented in **appendix 2**)
Genes (7): NACA, ERBIN, VPS25, TOMM22, NRG3, TBX21, NFASC

Column: NIHMS1639299-supplement-2.xlsx-3-SignificantBioPathways-Unnamed_368
Caption: groups based on 5-year overall survival (the full list of DEGs is presented in **appendix 2**)
Genes (7): TOMM34, NRP1, VPS28, TCF3, NHEJ1, NACC2, ESAM

Column: NIHMS1639299-supplement-2.xlsx-3-SignificantBioPathways-Unnamed_369
Caption: groups based on 5-year overall survival (the full list of DEGs is presented in **appendix 2**)
Genes (7): NCK1, EZR, NTN1, TCF7, NINJ2, VPS33A, TOMM40

Column: NIHMS1639299-supplement-2.xlsx-3-SignificantBioPathways-Unnamed_370
Caption: groups based on 5-year overall survival (the full list of DEGs is presented in **appendix 2**)
Genes (7): VPS33B, TOMM40L, NKAP, NCK2, F11R, TGFB1, NTRK3

Column: NIHMS1639299-supplement-2.xlsx-3-SignificantBioPathways-Unnamed_371
Caption: groups based on 5-year overall survival (the full list of DEGs is presented in **appendix 2**)
Genes (7): VPS36, NCOA2, TOMM5, F2RL1, NKX2-3, OLIG2, TGFBR2

Column: NIHMS1639299-supplement-2.xlsx-3-SignificantBioPathways-Unnamed_372
Caption: groups based on 5-year overall survival (the full list of DEGs is presented in **appendix 2**)
Genes (7): TOMM7, NLGN1, NCOR1, OMG, VPS37A, FADD, THEMIS

Column: NIHMS1639299-supplement-2.xlsx-3-SignificantBioPathways-Unnamed_373
Caption: groups based on 5-year overall survival (the full list of DEGs is presented in **appendix 2**)
Genes (7): TOMM70, TICAM1, OSR1, NCOR2, NLGN2, VPS37B, FAP

Column: NIHMS1639299-supplement-2.xlsx-3-SignificantBioPathways-Unnamed_374
Caption: groups based on 5-year overall survival (the full list of DEGs is presented in **appendix 2**)
Genes (7): FARP2, TLR1, NLGN3, TPR, NEDD4, OSTN, VPS37C

Column: NIHMS1639299-supplement-2.xlsx-3-SignificantBioPathways-Unnamed_375
Caption: groups based on 5-year overall survival (the full list of DEGs is presented in **appendix 2**)
Genes (7): OVOL2, TRAK1, NEDD4L, NLGN4X, FAS, VPS37D, TLR3

Column: NIHMS1639299-supplement-2.xlsx-3-SignificantBioPathways-Unnamed_376
Caption: groups based on 5-year overall survival (the full list of DEGs is presented in **appendix 2**)
Genes (7): NEUROG3, FAT1, P2RY12, NLGN4Y, TLR4, TRAK2, VPS39

Column: NIHMS1639299-supplement-2.xlsx-3-SignificantBioPathways-Unnamed_377
Caption: groups based on 5-year overall survival (the full list of DEGs is presented in **appendix 2**)
Genes (7): PAF1, FAT2, TRAM1, TLR7, NFATC2, VPS41, NLRC3

Column: NIHMS1639299-supplement-2.xlsx-3-SignificantBioPathways-Unnamed_378
Caption: groups based on 5-year overall survival (the full list of DEGs is presented in **appendix 2**)
Genes (6): TLR8, PAFAH1B1, VPS4A, FAT3, TRAM1L1, NFATC3

Column: NIHMS1639299-supplement-2.xlsx-3-SignificantBioPathways-Unnamed_379
Caption: groups based on 5-year overall survival (the full list of DEGs is presented in **appendix 2**)
Genes (7): FAT4, TRAM2, VPS4B, NPHP1, NFATC4, DCSTAMP, PAQR3

Column: NIHMS1639299-supplement-2.xlsx-3-SignificantBioPathways-Unnamed_380
Caption: groups based on 5-year overall survival (the full list of DEGs is presented in **appendix 2**)
Genes (7): VTA1, TRAPPC8, NFE2L3, FBLIM1, PAX2, NPHP4, TNFRSF4

Column: NIHMS1639299-supplement-2.xlsx-3-SignificantBioPathways-Unnamed_381
Caption: groups based on 5-year overall survival (the full list of DEGs is presented in **appendix 2**)
Genes (7): TNFSF14, FBLN5, TRIP11, PAX6, VTI1A, NPNT, NFIA

Column: NIHMS1639299-supplement-2.xlsx-3-SignificantBioPathways-Unnamed_382
Caption: groups based on 5-year overall survival (the full list of DEGs is presented in **appendix 2**)
Genes (7): FBLN7, NPTN, NFIB, VTI1B, TRNT1, PAX8, TNFSF18

Column: NIHMS1639299-supplement-2.xlsx-3-SignificantBioPathways-Unnamed_383
Caption: groups based on 5-year overall survival (the full list of DEGs is presented in **appendix 2**)
Genes (7): NFIC, TRPS1, WDFY3, TNFSF4, FCER1G, PBLD, NRCAM

Column: NIHMS1639299-supplement-2.xlsx-3-SignificantBioPathways-Unnamed_384
Caption: groups based on 5-year overall survival (the full list of DEGs is presented in **appendix 2**)
Genes (7): FER, NFIL3, TSC2, WDR45, PBX1, TNFSF8, NRXN1

Column: NIHMS1639299-supplement-2.xlsx-3-SignificantBioPathways-Unnamed_385
Caption: groups based on 5-year overall survival (the full list of DEGs is presented in **appendix 2**)
Genes (7): TSPO, NRXN2, WDR45B, PCM1, NFIX, TNFSF9, FERMT1

Column: NIHMS1639299-supplement-2.xlsx-3-SignificantBioPathways-Unnamed_386
Caption: groups based on 5-year overall survival (the full list of DEGs is presented in **appendix 2**)
Genes (7): TXNIP, NFKB1, TOLLIP, FERMT2, PDCD4, WIPI1, NRXN3

Column: NIHMS1639299-supplement-2.xlsx-3-SignificantBioPathways-Unnamed_387
Caption: groups based on 5-year overall survival (the full list of DEGs is presented in **appendix 2**)
Genes (7): WIPI2, UBA52, NT5E, NFKB2, FERMT3, PDGFB, TPD52

Column: NIHMS1639299-supplement-2.xlsx-3-SignificantBioPathways-Unnamed_388
Caption: groups based on 5-year overall survival (the full list of DEGs is presented in **appendix 2**)
Genes (7): NTN1, TRAF6, NFX1, PF4, FEZ1, XBP1, VPS13A

Column: NIHMS1639299-supplement-2.xlsx-3-SignificantBioPathways-Unnamed_389
Caption: groups based on 5-year overall survival (the full list of DEGs is presented in **appendix 2**)
Genes (7): TREML2, NFXL1, TENM2, VPS13C, YIPF1, PGLYRP1, FGA

Column: NIHMS1639299-supplement-2.xlsx-3-SignificantBioPathways-Unnamed_390
Caption: groups based on 5-year overall survival (the full list of DEGs is presented in **appendix 2**)
Genes (6): ZCCHC17, FGB, VPS13D, PGLYRP2, TSC1, NIPBL

Column: NIHMS1639299-supplement-2.xlsx-3-SignificantBioPathways-Unnamed_391
Caption: groups based on 5-year overall survival (the full list of DEGs is presented in **appendix 2**)
Genes (7): PGLYRP3, OLR1, NKAP, ZFYVE1, VPS25, FGFRL1, TUSC2

Column: NIHMS1639299-supplement-2.xlsx-3-SignificantBioPathways-Unnamed_392
Caption: groups based on 5-year overall survival (the full list of DEGs is presented in **appendix 2**)
Genes (7): NKX2-1, VPS28, PHOX2B, P2RX7, ZKSCAN3, FGG, TXLNA

Column: NIHMS1639299-supplement-2.xlsx-3-SignificantBioPathways-Unnamed_393
Caption: groups based on 5-year overall survival (the full list of DEGs is presented in **appendix 2**)
Genes (7): PIK3R1, TYRO3, FIBP, ZNF189, P2RY12, NKX2-5, VPS36

Column: NIHMS1639299-supplement-2.xlsx-3-SignificantBioPathways-Unnamed_394
Caption: groups based on 5-year overall survival (the full list of DEGs is presented in **appendix 2**)
Genes (7): PARVA, NKX3-2, PKP2, VPS41, TYROBP, ZNF593, FKBP1A

Column: NIHMS1639299-supplement-2.xlsx-3-SignificantBioPathways-Unnamed_395
Caption: groups based on 5-year overall survival (the full list of DEGs is presented in **appendix 2**)
Genes (7): NKX6-1, VTI1A, PLK2, ZNF681, PATZ1, FKBP1B, UBD

Column: NIHMS1639299-supplement-2.xlsx-3-SignificantBioPathways-Unnamed_396
Caption: groups based on 5-year overall survival (the full list of DEGs is presented in **appendix 2**)
Genes (6): NKX6-2, FLNA, ULBP1, PLXNA3, PAX1, VTI1B

Column: NIHMS1639299-supplement-2.xlsx-3-SignificantBioPathways-Unnamed_397
Caption: groups based on 5-year overall survival (the full list of DEGs is presented in **appendix 2**)
Genes (5): PMP22, PCDH1, NOC2L, ULBP2, FLOT2

Column: NIHMS1639299-supplement-2.xlsx-3-SignificantBioPathways-Unnamed_398
Caption: groups based on 5-year overall survival (the full list of DEGs is presented in **appendix 2**)
Genes (6): FLRT1, POSTN, NODAL, PCDH10, YWHAB, ULBP3

Column: NIHMS1639299-supplement-2.xlsx-3-SignificantBioPathways-Unnamed_399
Caption: groups based on 5-year overall survival (the full list of DEGs is presented in **appendix 2**)
Genes (6): FLRT2, YWHAE, PLPP7, UNC13D, NOG, PCDH11X

Column: NIHMS1639299-supplement-2.xlsx-3-SignificantBioPathways-Unnamed_400
Caption: groups based on 5-year overall survival (the full list of DEGs is presented in **appendix 2**)
Genes (6): PPARA, NOTCH1, YWHAG, VAMP2, FLRT3, PCDH11Y

Column: NIHMS1639299-supplement-2.xlsx-3-SignificantBioPathways-Unnamed_401
Caption: groups based on 5-year overall survival (the full list of DEGs is presented in **appendix 2**)
Genes (6): NOTCH3, YWHAQ, PCDH12, VAMP7, PPARD, FN1

Column: NIHMS1639299-supplement-2.xlsx-3-SignificantBioPathways-Unnamed_402
Caption: groups based on 5-year overall survival (the full list of DEGs is presented in **appendix 2**)
Genes (6): PPARG, NPAS1, VAMP8, YWHAZ, PCDH15, FNDC3A

Column: NIHMS1639299-supplement-2.xlsx-3-SignificantBioPathways-Unnamed_403
Caption: groups based on 5-year overall survival (the full list of DEGs is presented in **appendix 2**)
Genes (6): IZUMO1R, VAV1, PCDH17, PPP2CA, ZDHHC3, NR0B1

Column: NIHMS1639299-supplement-2.xlsx-3-SignificantBioPathways-Unnamed_404
Caption: groups based on 5-year overall survival (the full list of DEGs is presented in **appendix 2**)
Genes (6): VCAM1, PCDH18, PPP3CA, ZFAND2B, NR0B2, FOXF1

Column: NIHMS1639299-supplement-2.xlsx-3-SignificantBioPathways-Unnamed_405
Caption: groups based on 5-year overall survival (the full list of DEGs is presented in **appendix 2**)
Genes (6): NR1D1, PRAME, PCDH19, FOXN1, ZFAND6, DCAF1

Column: NIHMS1639299-supplement-2.xlsx-3-SignificantBioPathways-Unnamed_406
Caption: groups based on 5-year overall survival (the full list of DEGs is presented in **appendix 2**)
Genes (6): NR1H2, WAS, PRAMEF1, FOXP1, ZFYVE16, PCDH20

Column: NIHMS1639299-supplement-2.xlsx-3-SignificantBioPathways-Unnamed_407
Caption: groups based on 5-year overall survival (the full list of DEGs is presented in **appendix 2**)
Genes (6): PRAMEF10, ZFYVE9, NR1H3, FOXP3, WNT1, PCDH7

Column: NIHMS1639299-supplement-2.xlsx-3-SignificantBioPathways-Unnamed_408
Caption: groups based on 5-year overall survival (the full list of DEGs is presented in **appendix 2**)
Genes (5): PRAMEF11, WNT4, PCDH8, FPR2, NR1H4

Column: NIHMS1639299-supplement-2.xlsx-3-SignificantBioPathways-Unnamed_409
Caption: groups based on 5-year overall survival (the full list of DEGs is presented in **appendix 2**)
Genes (5): FREM1, ZAP70, PCDH9, PRAMEF12, NR2C1

Column: NIHMS1639299-supplement-2.xlsx-3-SignificantBioPathways-Unnamed_410
Caption: groups based on 5-year overall survival (the full list of DEGs is presented in **appendix 2**)
Genes (5): PRAMEF15, ZBTB1, NR2E1, FREM2, PCDHA1

Column: NIHMS1639299-supplement-2.xlsx-3-SignificantBioPathways-Unnamed_411
Caption: groups based on 5-year overall survival (the full list of DEGs is presented in **appendix 2**)
Genes (5): FREM3, PCDHA10, ZFP36L1, PRAMEF17, NR2E3

Column: NIHMS1639299-supplement-2.xlsx-3-SignificantBioPathways-Unnamed_412
Caption: groups based on 5-year overall survival (the full list of DEGs is presented in **appendix 2**)
Genes (5): NR2F1, PRAMEF19, PCDHA11, ZFP36L2, FUT7

Column: NIHMS1639299-supplement-2.xlsx-3-SignificantBioPathways-Unnamed_413
Caption: groups based on 5-year overall survival (the full list of DEGs is presented in **appendix 2**)
Genes (5): PCDHA12, PRAMEF2, NR2F2, ZFPM1, TIMM10B

Column: NIHMS1639299-supplement-2.xlsx-3-SignificantBioPathways-Unnamed_414
Caption: groups based on 5-year overall survival (the full list of DEGs is presented in **appendix 2**)
Genes (5): NR2F6, FYN, PCDHA13, ZNF3, PRAMEF20

Column: NIHMS1639299-supplement-2.xlsx-3-SignificantBioPathways-Unnamed_415
Caption: groups based on 5-year overall survival (the full list of DEGs is presented in **appendix 2**)
Genes (5): PCDHA2, ZNF683, FZD4, PRAMEF22, NR4A2
